Paper: PMC5267443
Source: Rummagene, which extracts columns of genes from supplementary tables. Genes are given as human symbols even where the study used another organism, and not in the table's order.

Column: 12953_2016_110_MOESM3_ESM.docx-0-Bovine_protein; 12953_2016_110_MOESM3_ESM.docx-0-Human_protein; 12953_2016_110_MOESM4_ESM.docx-0-Co-expression_network
Genes (34): IDH1, A1BG, TF, FABP3, GSN, NUCB1, ORM1, PIGR, BTN1A1, B2M, GC, ACTB, CLU, NUCB2, LTF, NPC2, CSN3, AHSG, CD14, SERPINA1, CSN1S1, MFGE8, CFB, PSAP, APOH, HSPA8, LALBA, SPP1, C3, APOA1, CSN2, ALB, AZGP1, CP

Column: 12953_2016_110_MOESM4_ESM.docx-0-Protein_interaction_network
Genes (34): ENO1, APOE, SERPINA1, HSPA8, CP, CSN1S1, PIGR, IDH1, ALB, SPP1, CLU, APOA4, FGA, SERPINC1, FN1, TF, GC, UBC, ACTB, APOH, LALBA, A2M, AHSG, C3, FGG, ITIH4, CFI, CFB, APOA1, KNG1, GSN, B2M, GGT1, LTF

Column: 12953_2016_Article_110.nxml--Gene_name
Caption: Tables 1 and **2**  Quantitative comparison of overlap human milk serum and bovine milk serum (Bold proteins are significantly different proteins by one-way ANOVA; the values are log10 average iBAQ values of proteins; Human milk samples were collected from 10 healthy mothers that were between 3 and 10 months in lactation; Bovine milk samples were collected from 30 clinically healthy cows that were between 3 weeks and 10 months in lactation; data was normally distributed)ALBFASNXDHSERPINA3LTFPRSS1CD14CLUCSN2LDHBSERPINA1PIGRGCLPLSPP1HSPA8LALBASERPINF2FABP3B2MBTN1A1NUCB2PLIN2CSN1S1APOESERPINC1RAB18MFGE8NPC2C3AZGP1AHSGIGL@CFBORM1FGFBP1LPONUCB1IDH1
Genes (23): APOE, LDHB, SERPINC1, LALBA, GC, MFGE8, BTN1A1, ORM1, B2M, AHSG, AZGP1, SERPINF2, CFB, HSPA8, SPP1, RAB18, C3, CSN1S1, NUCB2, NPC2, PLIN2, FABP3, LPL
